Paper: PMC6585875
Gene lists read by software from the paper's tables and supplementary files (Rummagene). Names were converted to human gene symbols, whatever the organism studied; row order is not kept.

Column: SC-010-C9SC01360A-s001.xlsx-PNT2_Cell_line-Protein_Short_Name
Caption: Click here for additional data file
Genes (44): ALCAM AP2B1 ASPH ATP6V0A1 BCAP31 CADM4 CALR CD44 CKAP4 CPT1A DDOST DHRS7 DNM2 EEF1A1 EEF1G EGFR ESYT2 G3BP1 GNAS GOLM2 HM13 HMGB1 HSD17B10 HSPA5 ITPR3 LMAN2 MAL2 MYOF NUMA1 PKP3 PTPN2 RAB3B RAB6A RAB7A RAC1 RALB RER1 RIF1 RRAS SORBS3 SPTBN1 TFRC VAMP3 VAPA

Column: SC-010-C9SC01360A-s004.xlsx-A549_Cell_Line-Protein_Short_Name
Caption: Click here for additional data file
Genes (43): ACLY ACTG1 ALCAM ASPH BCAP31 CAP1 CAVIN1 CD44 CD99 CKAP4 DNM2 EEF1A1 EEF1G ESYT1 FAS G6PD GNAI2 HACL2 HM13 HSD17B10 HSPA5 INSR ITPR3 MGST1 MYADM MYOF NUMA1 RAB5C RAB6A RAB7A RAC1 RHOA RPN2 SORBS3 SPTBN1 STAT3 STOM SURF4 TFRC TLN1 VAMP3 VAPA VDAC1

Column: SC-010-C9SC01360A-s005.xlsx-PNT2-Group1_sialylated_glycoproteins
Caption: Click here for additional data file
Genes (43): ALCAM AP2B1 ASPH ATP6V0A1 BCAP31 CADM4 CALR CD44 CKAP4 CPT1A DDOST DHRS7 DNM2 EEF1A1 EEF1G EGFR ESYT2 G3BP1 GNAS GOLM2 HM13 HMGB1 HSD17B10 ITPR3 LMAN2 MAL2 MYOF NUMA1 PKP3 PTPN2 RAB3B RAB6A RAB7A RAC1 RALB RER1 RIF1 RRAS SORBS3 SPTBN1 TFRC VAMP3 VAPA

Column: SC-010-C9SC01360A-s005.xlsx-Caco-2_Diff-Group1_sialylated_glycoproteins
Caption: Click here for additional data file
Genes (66): ACTB ACTG1 ACTN4 AFP ANO6 ANXA13 ANXA2 AP1B1 AP2M1 APLP2 ARPC3 BCAM BCAP31 CALR CHD1L CKAP5 COPA CSE1L DDOST DPP4 EEF1A1 EEF2 EGFR ERAP1 EWSR1 FLNB GANAB HSD17B10 KTN1 LAD1 MYH14 MYH9 MYO1D NDRG1 NFXL1 NPTN NUMA1 P4HB PABPC1 PCBP1 PDE4D PDIA4 PI4KA PLEC PPIA PPIB PTBP1 RAB1A RAB1B RAB3D RAB6A RHOA RPN2 SDC2 SMIM1 SPCS2 SPTBN1 STAU1 STBD1 STIM1 TFRC TMED2 TMED4 VAPA VDAC1 XRCC5

Column: SC-010-C9SC01360A-s005.xlsx-Total-Group1_sialylated_glycoproteins
Caption: Click here for additional data file
Genes (125): ACLY ACTB ACTC1 ACTG1 ACTN4 AFP ALCAM ANO6 ANXA11 ANXA13 ANXA2 ANXA3 ANXA4 AP1B1 AP2B1 AP2M1 ARF1 ARPC3 ASPH ATP6V0A1 BCAM BCAP31 CADM4 CALR CAP1 CD44 CD99 CHD1L CKAP4 CKAP5 COPA CPT1A CSE1L DDOST DFFA DHRS7 DNM2 DPP4 DSG1 EEF1A1 EEF1G EEF2 EGFR ERAP1 ESYT1 ESYT2 EWSR1 FABP5 FAS FLNA FLNB G3BP1 G6PD GNAI2 GNAS GOLM2 GSTK1 GSTP1 HACL2 HM13 HMGB1 HSD17B10 HSPA5 ILF3 INSR ITPR3 LAD1 LMAN2 MAL2 MGST1 MYADM MYH14 MYH9 MYO1D MYOF NDRG1 NME1 NPTN NUMA1 P4HB PABPC1 PARK7 PCBP1 PDE4D PDIA3 PDIA4 PGAM1 PGK1 PI4KA PKP3 PLEC PPIA PTBP1 PTPN2 RAB1A RAB1B RAB3B RAB3D RAB5C RAB6A RAB7A RAC1 RACK1 RALB RAN RER1 RHOA RIF1 RPN2 RRAS RTN4 SORBS3 SPTBN1 STAT3 STAU1 STOM SURF4 TFRC TLN1 TMED4 TUFM VAMP3 VAPA VDAC1 XRCC5

Column: SC-010-C9SC01360A-s006.xlsx-catalytic_activity-The_list_of_oxidized_proteins_with_the_catalytic_activity_function_and_their_oxidation_sites_in_four_cell_lines
Caption: Click here for additional data file
Genes (36): ACLY ATP6V0A1 CAP1 DDOST DNM2 DPP4 EEF1A1 EEF1G FAS G6PD GANAB GNAI2 GNAS HACL2 HSD17B10 MGST1 MYO1D P4HB PCBP1 PDIA3 PDIA4 PGK1 PI4KA RAB1A RAB3B RAB3D RAB5C RAB6A RAB7A RAC1 RALB RAN RHOA RPN2 RRAS SURF4

Column: SC-010-C9SC01360A-s006.xlsx-transducer_activity-The_list_of_oxidized_proteins_with_the_signal_transducer_activity_function_and_their_oxidation_sites_in_four_cell_lines
Caption: Click here for additional data file
Genes (10): CD44 EGFR GNAI2 GNAS INSR ITPR3 RAC1 RHOA TMED2 TMED4

Column: SC-010-C9SC01360A-s003.xlsx-Diff_Caco-2_Cell_line-Protein_Short_Name
Caption: Click here for additional data file
Genes (67): ACTB ACTG1 ACTN4 AFP ANO6 ANXA13 ANXA2 AP1B1 AP2M1 APLP2 ARPC3 BCAM BCAP31 CALR CHD1L CKAP5 COPA CSE1L DDOST DPP4 EEF1A1 EEF2 EGFR ERAP1 EWSR1 FLNB GANAB HSD17B10 HSPA5 KTN1 LAD1 MYH14 MYH9 MYO1D NDRG1 NFXL1 NPTN NUMA1 P4HB PABPC1 PCBP1 PDE4D PDIA4 PI4KA PLEC PPIA PPIB PTBP1 RAB1A RAB1B RAB3D RAB6A RHOA RPN2 SDC2 SMIM1 SPCS2 SPTBN1 STAU1 STBD1 STIM1 TFRC TMED2 TMED4 VAPA VDAC1 XRCC5
